Paper: PMC12134748 (part 4 of 4)
Source: Rummagene, which extracts columns of genes from supplementary tables. Genes are given as human symbols even where the study used another organism, and not in the table's order.

Column: cir-24-0746_table_s3_suppst3.xlsx-TF_mag_iso_p_vs_mag_iso_c-Transcription_regulator
Genes (263): POU4F2 RFX1 TEAD1 E2F3 THAP11 RARA BACH2 KLF9 ARNT KLF3 ELF1 SREBF2 KLF1 ETS1 JUNB MYOD1 LEF1 MBD1 POU5F1 NFE2 GATA4 NEUROD1 ZNF217 ONECUT1 ZEB1 ELK4 MYB PGR RUNX3 ASCL1 USF1 IRF1 MEF2B EOMES ERG IRF3 ZNF274 GATA6 MAFB NRF1 NR4A1 TBX21 GRHL2 E2F1 NFIC NCOA3 ZEB2 ZNF592 SIX5 MYC KLF4 HOXA9 NFYA SNAPC4 THAP1 TFAP2C FLI1 ZNF143 TCF3 RFX2 NFE2L1 CTCF CREB3 CLOCK GATA1 POU2F1 HNF4A MAFF SRF NR2F6 FOXO4 VDR NR2F1 ATF2 RUNX1 WT1 CEBPA IRF9 TFAP2A ZNF24 MBD2 TWIST1 TBP E2F2 HNF4G NR5A2 PAX5 ZBTB33 FOXA1 NFATC1 TCF12 SPIB STAT5B MAFK NR1H2 OTX2 FOXO3 SMAD4 LYL1 RUNX2 CREM SOX11 MXI1 TCF7L2 NFATC2 BACH1 MITF ATF7 MYCN NR3C1 ZNF384 NCOA2 SP3 PRDM1 TCF7 EBF1 CEBPB NFKB1 CUX1 BHLHE40 MAX ZKSCAN1 PDX1 SPI1 E2F7 NR1H3 FOXJ2 EGR1 ZNF639 CREB3L1 XBP1 KLF13 TFDP1 SOX9 SMAD5 PPARG E2F4 CTCFL JUND STAT1 TCF4 RELB BATF TP63 ATF4 HBP1 FOXP1 DUX4 CEBPG TFAP4 ELF5 CEBPD PBX3 ETS2 TP73 BCL6 ESRRA NFE2L2 ATF6 NR2C2 PPARA HIF1A HOXB13 ZNF263 RXRA YY1 REL MAFG IRF2 HMBOX1 TEAD4 HHEX MAF TEAD2 GABPA EPAS1 ZBTB11 ELF3 PROX1 KLF6 HSF1 STAT3 STAT5A GFI1B ARID2 ATF3 IKZF1 ZNF740 SOX6 PAX6 PRDM14 KLF5 NFKB2 SOX13 STAT4 ZFX GLI2 KMT2A SP1 STAT2 USF2 MEF2C SREBF1 E2F5 PBX2 ATF1 GATA3 HINFP TAL1 KDM5B AR POU2F2 SOX10 SMAD1 HNF1B RELA STAT6 NFYB E2F6 FOXK2 SP2 GATA2 BMAL1 FOS NCOA1 MNT ETV1 MEIS2 ARID3A FOXP2 EHF FOXO1 ELK1 PKNOX1 FOSL1 MEIS1 ZBED1 AHR CREB1 BHLHE22 ZBTB7A NANOG MEF2A FOXL2 FOSL2 ETV4 JUN RFX5 PAX8 IRF4 BCL11A SNAI2 ESR1 SP4 ESR2 SMAD3 MAZ TGIF2 TP53 RBPJ FOXM1 MYBL2 SIX2

Column: cir-24-0746_table_s3_suppst3.xlsx-DEG_immune_NK_patient_vs_health-Gene_symbol
Genes (123): RPS24 RPL19 CLK1 FUS TPT1 ZFAND2A RUNX3 PIK3R1 SRSF5 CEMIP2 IL7R RPL23A PAXX MCTP2 SERF2 RPS2 TAGLN2 MT2A EZH2 TRA2B RNF213 DDX17 S100A10 RPL6 CLIC3 NFKBIA CACYBP RBM39 YES1 RBM38 RPL9 SUPV3L1 SRRM1 H3-3B DNAJB1 SRSF7 ATAD3B RPS14 NECAP1 RPL3 RPS8 MAP3K8 HLA-C UBB TXNIP SRSF3 RPS18 OAZ1 RPL26 CCNL1 RPS4X RGCC ORAI1 WHAMM PABPC4 TYROBP DNAJB6 RPL10A RPS10 RPL10 HSP90AA1 RPSA CALM2 MAP2K7 RPL32 IFI44L ACTG1 ZDHHC20 UTRN HAVCR2 CTSW CREM HSPA1B CEBPZ EPC1 TAMALIN MED10 SREK1 CIRSR MYADM HSPA1A RPL13 RPS13 EEF1A1 RPS3 KRT86 BHLHE40 RPS6 MT-CO1 RPS9 RPS15A EZR RPL34 RPS23 LMNA RPS5 ID2 DDX3Y THOC1 RPS3A SLC15A4 RPL5 CNOT1 MT-CO3 RPL4 IRF8 MT-ND5 RPS7 RPL21 CD247 SRSF10 EIF4A2 RABGGTB BRD1 CTDP1 CCL4 MT-ATP8 CCL3 RPS4Y1 HSPB1 RNMT LY6E VIM
